Paper: PMC13582549
Source: Rummagene, which extracts columns of genes from supplementary tables. Genes are given as human symbols even where the study used another organism, and not in the table's order.

Column: Table_1.xlsx-Table_S4-Supplementary_Table_S4_Complete_list_of_pollution-associated_genes
Genes (1407): AASDH ABCA1 ABCC3 ABCC4 ABL2 ABLIM1 ABR ABTB1 ACACA ACAD11 ACAP3 ACKR1 ACO1 ACSL1 ACSL3 ACSS2 ACTA2 ACTB ACTG1 ACTN1 ADAM19 ADAM8 ADAP1 ADAR ADCY7 ADD1 ADGRG1 ADM ADORA2A ADPRHL1 AGL AGO2 AGPAT3 AHCTF1 AHNAK AHNAK2 AHR AHSG AIRIM AKAP17A AKAP8L AKIP1 AKIRIN1 AKNA AKT1 AKT2 ALB ALDH1L1 ALDH3A2 ALDH3B1 ALDH7A1 ALG13 ALOX15 ALOX5 ALPK1 AMD1 AMDHD2 AMOTL2 AMPD2 ANAPC11 ANKH ANKRD11 ANO6 ANTXR1 ANXA1 AOPEP AP5Z1 APBB2 APBB3 APOL3 APOLD1 APP AQP1 ARAP1 AREL1 ARFGAP2 ARFIP1 ARFIP2 ARHGAP23 ARHGEF9 ARID4B ARID5A ARIH2 ARL5B ARL6IP4 ARMCX2 ARNT ARPC1A ARPC5L ARPP19 ARVCF ASAH1 ASB1 ATAD3A ATE1 ATG16L2 ATG2A ATG5 ATG7 ATL3 ATOSA ATOSB ATP2A2 ATP5F1D ATP5PB ATP6V1B2 ATPAF1 ATRN ATRX ATXN1L ATXN2L ATXN7L3 AURKA B2M B3GALNT1 B4GALT2 B4GALT4 BAG1 BAP1 BAX BAZ2B BBC3 BBX BCAS3 BCL10 BCL2 BCL2A1 BCL2L1 BCL2L11 BCL3 BCL6 BEST1 BFAR BID BIRC3 BIVM BLM BLTP1 BMP1 BNIP3 BNIP3L BOD1 BORA BPTF BRCA1 BRCA2 BRD1 BRD2 BRD8 BRPF3 BRS3 BSDC1 BTBD3 BTBD7 BTG1 BTRC C1QTNF6 C1R C2 C2CD2 CABIN1 CAD CALD1 CALM1 CALM2 CAMK4 CAMSAP1 CANT1 CANX CAPN5 CAPRIN1 CARHSP1 CASC3 CASP10 CASP3 CASP7 CASP8 CASP9 CAT CAV1 CBL CBLB CBS CBX6 CCDC88A CCL2 CCL20 CCL22 CCL28 CCL3 CCL4 CCL5 CCNA2 CCNB1 CCND1 CCNE1 CCNG1 CCNG2 CCNL1 CCNT2 CCR3 CCT3 CD164 CD247 CD274 CD33 CD3E CD44 CD47 CD59 CD69 CD70 CD81 CD83 CD86 CD9 CDC123 CDH1 CDH5 CDIN1 CDK2 CDK4 CDK5RAP3 CDK6 CDK8 CDKN1A CDKN2A CDKN2B CDS2 CEBPB CELF1 CEMIP2 CEMP1 CEP120 CEP57 CEP78 CEPT1 CETN3 CFB CFLAR CFTR CHD3 CHD4 CHD8 CHI3L1 CHORDC1 CHRNA10 CHTF18 CIZ1 CLASRP CLCN3 CLCN7 CLDN11 CLDN12 CLDND1 CLEC5A CLK1 CLN3 CLOCK CLTCL1 CLU CLUH CNTRL COG4 COL12A1 COL17A1 COL1A1 COL4A6 COL5A2 CORO1C CORO7 CPD CPLANE1 CPT1B CRADD CREB5 CRELD2 CREM CRNKL1 CRP CRY1 CSF1 CSF2 CSF3 CSNK1G3 CSRNP1 CSRP1 CTC1 CTCF CTH CTNNA1 CTNNAL1 CTNNB1 CTNND1 CTPS1 CUEDC1 CUL4A CX3CL1 CX3CR1 CXCL1 CXCL16 CXCL2 CXCL3 CXCL5 CXCL8 CXCR4 CXCR5 CXCR6 CYB561D1 CYB5B CYBB CYLD CYP1A1 CYP1A2 CYP1B1 CYP2E1 CYP4F3 DAG1 DARS2 DCAF11 DCAF13 DCAKD DCUN1D5 DDIAS DDIT3 DDOST DDX10 DDX17 DDX3X DDX5 DENND5A DET1 DEXI DGKH DGKK DGLUCY DHPS DIS3L2 DISC1 DLD DMBT1 DNAJB1 DNAJB9 DNM1L DNM2 DNMT1 DNMT3A DNPEP DOP1A DPF2 DPP8 DPP9 DRC11 DSN1 DST DTWD1 DUS4L DUSP1 DUSP2 DUSP4 DUSP6 DUSP7 DYNC1H1 E2F1 EARS2 EBI3 ECD ECH1 ECPAS ECT2 EDN1 EDRF1 EEF1A1 EFHC1 EGFR EGR1 EGR2 EGR3 EHBP1 EIF1 EIF4A1 EIF4A2 EIF4G1 EIF4G2 ELANE ELF2 ELK1 ELOC ELOVL1 ELOVL6 ELP2 ELP4 ELP5 EML1 ENC1 ENOSF1 EOGT EP400 EPB41L1 EPS15L1 EPS8 ERBB2 ERC1 ERCC2 EREG ERMN ETF1 ETFA ETS1 ETV1 EVI2A EWSR1 EYA1 EZR F11R F2RL1 FAM114A1 FAM131A FAM193A FAM47E-STBD1 FAM50B FAM53B FARS2 FAS FASN FASTK FBXL4 FBXO3 FBXW7 FCER1G FDFT1 FERMT1 FEZ1 FEZ2 FGD4 FGF2 FGFR1 FILIP1L FIRRM FKTN FLNA FLOT2 FLRT3 FLT1 FMNL1 FMR1 FN1 FOCAD FOS FOSB FOXK1 FOXP1 FPR1 FRAT2 FSD1L FTH1 FUS FYCO1 G3BP1 GAA GABBR1 GADD45A GALNT2 GAS6 GBA2 GCC2 GCH1 GCLM GFM1 GGA3 GGT5 GIGYF2 GK GLG1 GLS2 GLUL GNAS GNL2 GNL3 GOLGA8B GOPC GORASP2 GOSR2 GPATCH2L GPBP1 GPR161 GPR55 GPX1 GRAMD1B GRB10 GRB2 GRB7 GRM1 GSE1 GSTA1 GTF2F1 GTF2H3 GTF3C2 GTPBP2 GTPBP6 GUCD1 GUF1 GUSB H1-3 H2AC6 H2BC11 H2BC21 H3C11 H3C4 H4C9 HAPSTR1 HARS1 HAS1 HAUS2 HBB HBEGF HDAC4 HDAC5 HDAC6 HDDC2 HDDC3 HELZ HERC2 HERC5 HEXB HGS HIC2 HIF1A HIPK2 HIVEP2 HIVEP3 HLA-DPA1 HLA-DPB1 HMBS HMGA1 HMGB3 HMGN3 HMGXB4 HMMR HMOX1 HNRNPAB HNRNPC HNRNPDL HNRNPH1 HNRNPL HNRNPLL HNRNPU HPSE HRH4 HSD17B4 HSP90AA1 HSPA1B HSPA5 HSPA8 HSPA9 HSPE1-MOB4 HTRA2 HUWE1 IAH1 ICAM1 ICAM4 ICOSLG IDH3A IER3 IFIH1 IFIT1 IFIT2 IFIT3 IFITM2 IFNB1 IFNG IFNGR1 IFNGR2 IFNL2 IFRD1 IFT80 IGF2BP2 IGSF9 IKBKB IKBKE IL10 IL11 IL12B IL17A IL17RC IL18 IL1A IL1B IL1R1 IL1R2 IL1RAP IL1RN IL23A IL24 IL2RG IL32 IL33R IL4R IL5 IL6 IL6R IL7R INHBA INPP1 INPP5D INTS14 INTS6 INTS8 IP6K1 IPCEF1 IPO5 IQSEC1 IRAK2 IRAK4 IRF3 IRF8 IRGQ ISG20 IST1 ITGA10 ITGA2 ITGA3 ITGA5 ITGAV ITGB8 ITPKB ITPRIP ITPRIPL2 JAG1 JUN KANK2 KANSL2 KAT6A KAT7 KBTBD8 KCNJ15 KCTD20 KDM2A KDM3A KDM4B KEAP1 KIAA1671 KIF13A KIF23 KLF2 KLF4 KLF5 KLF6 KLHL13 KLHL21 KLHL42 KMT2B KRAS KRI1 KRIT1 KRT18 KTN1 LAMA3 LAMB1 LARP4 LAT2 LBR LDLR LENG8 LEPR LEPROTL1 LETMD1 LGALS8 LIF LIFR LIG4 LIN54 LMNA LNPEP LONP1 LPAR6 LPXN LRBA LRPPRC LRRC58 LRRC8B LRRFIP1 LRTOMT LTB LUC7L3 LYN LYPLA1 MACF1 MAFF MAFG MAFK MAP1S MAP2K1 MAP2K2 MAP3K11 MAP3K20 MAP3K5 MAP3K7CL MAP3K8 MAP4K4 MAPK1 MAPK11 MAPKAPK2 MAPKAPK3 MBD1 MBD2 MBNL1 MCFD2 MCTS1 MDM4 MDN1 ME2 MECP2 MECR MED23 MEF2A METTL18 METTL8 MFSD8 MIA3 MIB2 MIER3 MIF4GD MIGA1 MIIP MITF MKLN1 MLH1 MME MMP2 MMP9 MOB3C MOCS1 MOGS MON2 MORN2 MOV10 MPDZ MPP2 MPST MRC2 MROH1 MRPL42 MRPS16 MRRF MSL3 MTA1 MTAP MTHFD2 MTSS1 MTUS1 MUC1 MX1 MXD1 MXD3 MXI1 MYC MYCBP MYD88 MYL6 MYO1C MYO9B NAA38 NAA50 NABP1 NACA NACC2 NADK2 NAMPT NARS1 NAT1 NBPF26 NCF2 NCF4 NCOA2 NCOR1 NCOR2 NDE1 NDRG1 NDUFAF8 NDUFC1 NDUFS1 NEDD1 NEDD4 NEDD9 NEK6 NEURL4 NF2 NFAT5 NFATC3 NFE2L2 NFIB NFIC NFKB1 NFKB2 NFKBIA NFKBIB NFKBIZ NIN NIT1 NKRF NLRP1 NLRP2 NLRP3 NOC3L NOD2 NOL8 NOS2 NOS3 NOTCH1 NOTCH2 NOTCH2NLC NPIPB5 NPLOC4 NPRL3 NQO1 NR4A2 NRSN2 NSD1 NSD2 NT5C2 NT5C3A NT5C3B NT5DC3 NT5E NUB1 NUCLEOLIN NUMB NUP214 NUP85 NUSAP1 NXF1 OCIAD1 OCIAD2 ODF2 OGFR OGFRL1 OGG1 OPA1 ORAI2 OSBPL2 OSBPL3 OSBPL9 OSGIN2 OTUD3 P2RX1 P2RX4 PACSIN2 PALM2AKAP2 PAN2 PANK3 PARD6B PARP1 PARP6 PC PCBP4 PCDH18 PCF11 PCSK5 PDCD1LG2 PDCD6IP PDE8A PDGFC PDK3 PDLIM2 PDPR PDXK PEAR1 PELI1 PEX26 PF4 PFKFB3 PGF PGK1 PHF11 PHF14 PHKA1 PHLDB1 PHRF1 PIGN PIGU PIK3CB PIK3CD PIK3R1 PIK3R2 PIK3R5 PILRB PISD PITPNM1 PKM PKP4 PLA2G7 PLAU PLAUR PLEC PLEKHG4 PLEKHG5 PLEKHM1 PLEKHO2 PLK2 PMAIP1 PMS1 PNP POGZ POLD4 POLE POLM POLR2B POLR3H POMK POMT1 POU2F1 POU2F2 PPARA PPARG PPBP PPFIBP1 PPIL2 PPIP5K1 PPP1R15A PPP1R9A PPP4C PPT1 PRDM15 PRDM2 PREB PREPL PREX1 PRG2 PRICKLE1 PRICKLE2 PRKAG1 PRKAR1A PRKCB PRKCD PRKCSH PRKDC PRNP PROSER2 PRR13 PRR5L PRXL2B PSMA7 PSMD11 PSMD12 PSMD7 PTAFR PTGER2 PTGS2 PTHLH PTPRA PTPRE PTPRK PTPRU PXMP2 PYCARD QARS1 R3HDM2 RAB22A RAB2B RAB43 RAB8B RABEP2 RAC1 RAD17 RAD50 RAF1 RALGDS RAP1GDS1 RAPGEFL1 RARA RARG RASSF2 RAVER2 RB1 RBFOX2 RBM10 RBM14 RBM47 RDX REL RELA RELB REPIN1 RERE REXO2 REXO5 RFNG RGS12 RHOA RHOB RHOT2 RIC8A RIF1 RIGI RIMKLB RMP64 RNASEH2B RNASEH2C RNF103 RNF13 RNF149 RNF31 RNF4 RNMT RO60 RPAP1 RPGRIP1L RPL10 RPL10A RPL11 RPL27A RPL36A RPL9 RPS15A RPS17 RPS2 RPS27L RPS3 RPS6KA1 RPS6KA5 RPS7 RPTOR RPUSD4 RRAGD RRBP1 RSRC1 RSRC2 RSRP1 RTTN RUBCN RWDD1 S100A10 S100A12 S100A7 SAA1 SACS SAMHD1 SARM1 SBNO2 SC5D SCAMP3 SDCBP SDHA SDHB SEC31B SEL1L SELP SEMA3B SEMA3F SEMA4F SEMA5A SENP6 SEPTIN9 SERAC1 SERF2 SERHL2 SERPINB2 SERTAD1 SESN2 SETD6 SETDB2 SF1 SF3B4 SFPQ SFT2D2 SFTPA1 SFTPA2 SFTPD SFXN3 SGMS1 SH2B2 SH3BP2 SH3BP4 SHMT1 SHMT2 SIPA1 SIPA1L1 SIRT7 SKIC8 SLC15A3 SLC16A3 SLC16A4 SLC16A6 SLC16A7 SLC20A2 SLC24A1 SLC25A25 SLC25A3 SLC25A32 SLC25A34 SLC25A37 SLC25A44 SLC26A11 SLC29A1 SLC29A2 SLC37A3 SLC37A4 SLC38A10 SLC38A12 SLC38A2 SLC39A9 SLC3A2 SLC4A7 SLC52A2 SLC67A2 SLC7A11 SLC7A2 SLC8A1 SLC9A6 SMAD3 SMARCA2 SMARCE1 SMIM7 SMYD4 SNAI1 SNAP47 SNRPD2 SNU13 SNX18 SNX3 SNX5 SNX8 SOCS1 SOD1 SOD2 SOD3 SORBS2 SORL1 SOS1 SOWAHC SP1 SPAG9 SPDYE2 SPG11 SPG7 SPP1 SPRY4 SPTBN1 SPX SQSTM1 SRC SRCAP SREBF1 SREBF2 SREK1 SRGAP2 SRGAP2C SRP54 SRPK1 SRRM1 SRSF10 SRSF2 SRSF5 SSR1 ST3GAL3 ST3GAL5 ST6GALNAC1 ST7 ST7L STAG2 STAT1 STAU2 STK33 STK40 STRADA STRN4 STX11 STX16 STX1A STX3 SUGP2 SUN1 SUPT20H SVEP1 SWT1 SYNE2 SYT17 SYTL4 TAB1 TAB3 TACC2 TADA3 TAF1 TAF6 TAOK2 TARDBP TBC1D14 TBC1D17 TBC1D7 TBCD TCEAL1 TCF12 TCF4 TCF7L2 TCTN1 TECR TENT5A TEP1 TFPI TGFB1 TGFB2 TGFBR3 TGIF1 TGOLN2 THBD THBS1 THEMIS2 THOC1 THRB THSD4 TICAM1 TIMM44 TIMM50 TIMP1 TIMP2 TINF2 TJP2 TLE3 TLN2 TLR2 TLR3 TLR4 TLR5 TMBIM6 TMC6 TMEM106C TMEM161B TMEM209 TMEM230 TMEM87A TNC TNF TNFAIP3 TNFAIP6 TNFRSF10A TNFRSF10B TNFRSF10C TNFRSF11B TNFRSF12A TNFRSF14 TNFRSF1B TNFRSF8 TNFRSF9 TNFSF10 TNFSF12 TNFSF14 TNFSF15 TNFSF18 TNIP1 TNKS TNRC18 TNRC6B TNS3 TOGARAM1 TOMM40L TOP2A TOP3A TOR1AIP2 TP53 TP53BP1 TP53INP2 TPCN2 TPD52L2 TPO TPP1 TPRA1 TPT1 TRA2B TRANK1 TRAP1 TREM1 TRIB1 TRIM11 TRIM25 TRIM39 TRIO TRIP13 TRIQK TRMU TRPT1 TRRAP TSC2 TSC22D1 TSNARE1 TTLL5 TUBA1B TUBGCP2 TUFT1 TUG1 TWIST1 TWNK TXNRD1 TYW1 U2AF1 UBALD1 UBE2D3 UBE2V1 UBE3A UBN1 UGP2 UHMK1 UIMC1 ULK1 USP18 USP19 USP22 USP3 VANGL1 VAPA VAV3 VCAM1 VCF1 VCL VEGFA VENTX VMA21 VPS28 VPS8 WASF1 WDCP WDFY2 WDR1 WDR37 WDR4 WDR44 WDR75 WDSUB1 WNT5A XBP1 XIAP XPC XPO5 XRCC6 YAF2 YAP1 YBX3 YPEL5 YTHDC1 YY1AP1 ZBED1 ZBED6 ZBTB40 ZBTB41 ZBTB43 ZC3H11A ZC3H12A ZC3H12C ZC3HAV1 ZC3HC1 ZCCHC2 ZCCHC7 ZEB1 ZFAND1 ZFAND5 ZFAT ZFP1 ZFP36 ZFP69 ZFYVE19 ZFYVE26 ZFYVE27 ZHX3 ZMYM5 ZMYND8 ZNF12 ZNF180 ZNF185 ZNF211 ZNF227 ZNF23 ZNF256 ZNF264 ZNF268 ZNF296 ZNF331 ZNF418 ZNF45 ZNF451 ZNF487 ZNF559 ZNF562 ZNF569 ZNF573 ZNF589 ZNF597 ZNF608 ZNF644 ZNF655 ZNF667 ZNF668 ZNF682 ZNF699 ZNF714 ZNF717 ZNF721 ZNF74 ZNF761 ZNF772 ZNF791 ZNF821 ZNF83 ZNF845 ZNG1C ZSCAN29 ZSCAN32 ZXDC

Column: Table_1.xlsx-Table_S5-Supplementary_Table_S5_Complete_list_of_high-confidence_atopic_dermatitis-associated_genes
Genes (63): CAMP CARD11 CCL11 CCL17 CCL18 CCL22 CCL27 CCL5 CCR4 CD40 CD8A CDSN CRLF2 CSF2 CSTA CTLA4 CXCL10 CXCL8 CXCL9 CXCR3 DEFB4A F2RL1 FCER2 FLG FLG2 FOXP3 HRH4 ICAM1 IFNG IL10 IL10RA IL13 IL17A IL18 IL1A IL2 IL22 IL2RA IL2RB IL31 IL31RA IL33 IL4 IL4R IL5 IL9 IVL KCNJ11 KLK7 LORICRIN MSMO1 NOD2 RNASE3 SELE SOCS3 SPINK5 STAT6 TGFB1 TGM3 TLR2 TLR4 TNF TSLP

Column: Table_1.xlsx-Table_S6-Unnamed_1
Genes (19): CCL22 CCL5 CSF2 CXCL8 F2RL1 HRH4 ICAM1 IFNG IL10 IL17A IL18 IL1A IL4R IL5 NOD2 TGFB1 TLR2 TLR4 TNF
